Paper: PMC13572285
Source: Rummagene, which extracts columns of genes from supplementary tables. Genes are given as human symbols even where the study used another organism, and not in the table's order.

Column: Table4.xlsx-effect_size_-_stimulated-Unnamed_1; Table6.xlsx-effect_size_-_unstimulated-Unnamed_3
Genes (6): IL10 IL17A IL2 IL4 IL6 TNF
